Source: Rummagene, which extracts columns of genes from supplementary tables. Genes are given as human symbols even where the study used another organism, and not in the table's order.

Genes (11): KCTD1 ZNF525 ZBTB21 MIER2 BUB3 UGT2B15 BUB1B CHMP4B PIGX ECEL1 GRM4
Column: 40246_2019_206_MOESM1_ESM.docx-2-Gene_1
Caption: for GWAS studies published that identified significant loci for HR. We found five publications [**1**]  Table S1. Loci from of other GWAS studies tested in HFrEF patients. Table S2. Additional GWAS results of potential interest (P < 10− 5) from model 1 (n = 1043; AA = 520, white = 523). Table S3. Association of genes with heart rate in EF patients (from gene-wise analysis). Table S4. Classification of genes of interest from gene-wise analysis. Table S5. Sensitivity analysis of HR an ordinal variable, n = 1043 (AA 520, EA 523). Table S6. Top 20 SNPs from 520 AA patients: model 1 (SNP + race + kinship). Table S7. Top 20 SNPs from 523 EA patients: model 1 (SNP + race + kinship) (DOCX 59 kb)

Paper: PMC6528282
